Paper: PMC11169467
Source: Rummagene, which extracts columns of genes from supplementary tables. Genes are given as human symbols even where the study used another organism, and not in the table's order.

Column: 41598_2024_Article_64222.nxml-Table_1-Abbreviation
Genes (6): SPHK1, MMP1, ANGPTL4, MMP3, GAPDH, NGF
